Gene lists read by software from the paper's tables and supplementary files (Rummagene). Names were converted to human gene symbols, whatever the organism studied; row order is not kept.

Genes (1270): NEFL, UBAC1, CXCL17, B4GALT1, FCRL5, TIMP1, CHL1, LXN, COX5B, IL36R, GAS6, CCL23, TYRO3, GZMA, ITGAV, CD6, C1QTNF1, PAG1, ANPEP, PTPRF, IL10RB, GPNMB, FCRL6, BMP6, LILRA5, TNFRSF10A, PGLYRP1, CCL2, SCARF2, NCF2, FLRT2, CCN4, TINAGL1, PVALB, PPP3R1, FURIN, CD2AP, NRP1, LEPR, BIN2, PXN, SMAD5, XG, CDH17, CDH5, DPT, CDH15, ANGPTL7, VWC2, FLT4, CSF1, TBC1D17, CD63, IRAK1, LTBP3, PKLR, MET, PRTG, CDHR2, ADAMTS8, PRDX5, PDCD5, MERTK, SIGLEC5, CHMP1A, ACAN, LYN, DCBLD2, AGRP, EPCAM, RWDD1, USO1, CPA2, DAPP1, MLN, IL18BP, LGALS3, PEAR1, ABHD14B, VEGFA, STK11, GMPR, CLEC7A, SIGLEC6, LGALS4, CRH, ADAMTS15, NPTX1, TFPI, PSMD9, NELL1, CFC1, CALB2, SLAMF7, APLP1, CLEC4G, DDR1, CXCL6, PDCD1LG2, TNFRSF1A, IL7R, LRP11, PFKFB2, LHPP, PRSS2, CCL18, RIGI, RETN, F11R, ICAM5, FBP1, SCARA5, CD34, EFNA1, IFNGR1, SPARC, FOLR2, CCDC80, FCAR, FGF5, ATG4A, CC2D1A, CD207, CDC37, PCOLCE, AGER, DSG2, PIGR, CD4, BAG3, IL6R, ANGPTL3, SPOCK1, ADAM8, F3, SDC1, LAYN, BPIFB1, AZU1, INPPL1, WARS1, ICA1, PLIN1, NRCAM, IGF1R, NID1, BOC, MME, PLA2G7, BACH1, MPIG6B, CXCL16, SMOC1, FABP1, AHCY, TNFRSF11B, KYNU, CXCL10, IL16, TMPRSS15, ALCAM, PRSS8, DFFA, LACTB2, SEMA4D, CEBPB, DCTN1, SPINK4, PAM, LTBP2, PLA2G10, CA9, BST2, VEGFC, COMP, PCDH17, TXNDC15, CCN1, MAD1L1, FAM3C, FUCA1, TNFSF12, AMBP, THBD, IMPA1, CASP8, BAG6, PRELP, CCL25, IL17RB, ACE2, ADGRG1, TNFRSF10C, CXCL12, LAT, CASP3, VEGFD, PVR, TBC1D23, BCAN, FCGR3B, ITGB2, TXNDC5, CALCA, DCXR, KRT18, HSPG2, AGXT, EIF4EBP1, ANGPTL4, CLPS, SSC5D, EREG, SFRP1, PSMG3, GDNF, NPY, TAFA5, PON3, LRRC25, ENO1, TGFBI, CLEC4C, CD109, RUVBL1, COL6A3, CBLIF, EPHA1, MSRA, CNST, ARSA, ROBO1, LRRN1, MATN3, PECAM1, RBP2, CES3, PLXNB3, SELP, FCER2, FKBP5, CCL16, CRTAM, ZBTB17, IL33R, RASSF2, RGMB, PLIN3, REG3A, PTPN1, CD84, CRLF1, F9, IL6, NT5E, CLEC4D, CASP1, PTX3, LEFTY2, SFTPD, SEMA3F, CD93, MNDA, HMOX2, TLR3, APP, PDLIM7, UMOD, DNMBP, GSTP1, HMOX1, LSP1, TREML2, ITGB6, SCGB1A1, CLEC1A, GLRX, GOPC, GGT1, EGLN1, TNFRSF9, PRDX1, MMP12, NOTCH3, ICAM1, YES1, LILRB4, SERPINA9, MVK, NTF3, ACAA1, TXLNA, PARP1, TFF3, CD5, SOD1, MASP1, THY1, ATOX1, KLK10, CD28, GFRA1, IL34, BCL2L11, MEPE, APRT, KAZALD1, TPP1, CD59, PTPRS, WFIKKN2, LEP, STX8, NAAA, SNAP29, SMPD1, TDRKH, CLEC14A, SPINT2, HARS1, KRT5, AFP, CCL20, AXIN1, CNPY4, MDK, BLMH, SEMA7A, ADAM15, ADA2, ARHGAP1, AKR1B1, CTSL, GPR37, AGRN, SORT1, CRNN, C19orf12, SEMA4C, CTSO, HTRA2, PCDH1, SEPTIN9, KIR2DL3, MITD1, DPP4, TNFSF13, LGALS1, BMP4, LILRB2, HAGH, KIR3DL1, IL32, KIT, NCAN, SERPINB9, ATP5IF1, EPO, APEX1, SEZ6L, HGS, PLAUR, ESAM, ICAM4, CNTNAP2, FUS, AOC3, TEK, S100P, CCL15, SORCS2, VSIG4, IL1R2, LYPD3, TREM2, GAL, NDUFS6, ARSB, CXCL3, IGFBP6, CNTN1, THBS2, ENAH, CD300C, ERBB4, CIAPIN1, ACVRL1, AMFR, IGFBP1, WWP2, SSC4D, CCL4, CCL13, CTSD, ENO2, SHMT1, CSF3, KLK6, CALCOCO1, CD164, ITGA5, TIMD4, ADAM22, EDAR, SLITRK2, PTPRM, DPY30, TNF, PLA2G1B, CXADR, RGMA, PLTP, CD83, COL18A1, SPINT1, GHRL, ATXN10, QPCT, VWF, MMP3, SCGN, DARS1, SERPINB1, MEP1B, GDF2, PTS, CTSS, WIF1, CCN3, LDLR, ECE1, MGLL, RNF41, HSD11B1, PTH1R, TBL1X, SELE, SMPDL3A, CLUL1, VWA1, LILRA2, CPPED1, SPARCL1, OBP2B, MPI, CCL21, LGALS9, TGM2, CEACAM21, PADI2, KLRD1, CRELD2, PRCP, VCAM1, QDPR, ANKRD54, ANXA10, ULBP2, CRTAC1, LIFR, DPP10, CTRB1, FGF23, CST3, IL5RA, ISM1, ARHGAP25, AREG, GNLY, GFRA2, CNTN4, MSR1, C2, NMNAT1, FCRL3, TGFB1, NID2, MPO, AMY2A, TNFRSF13C, VAMP5, SERPINA11, F2R, CD70, NUDT5, SNX9, S100A4, CELA3A, FCGR2B, MSLN, GCNT1, PODXL, KDR, GRN, SPINK1, GPC1, CDHR1, REN, FKBP4, NTRK3, CA1, IL1RN, TACSTD2, STAT5B, GLO1, GNE, GGH, SIGLEC7, ERBB2, TPSAB1, CD38, HNMT, JCHAIN, OMG, CD46, TNFRSF1B, PSME2, CXCL9, ALDH3A1, METAP1D, CLSTN2, MAP2K6, CNTN2, MAPK9, CXCL13, HSPB1, ITIH3, PSIP1, BRK1, AARSD1, CD163, IRAG2, SETMAR, CXCL8, BSG, HBQ1, BLVRB, FCGR2A, ADAM23, PRKAB1, DNER, MZB1, HYOU1, CPM, CLEC4A, MESD, SH2D1A, CD74, MEGF9, PODXL2, RNASE3, FGFBP1, FLT3, MFGE8, PRSS27, COL4A1, CHRDL2, ENG, ESM1, DPP6, ASAH2, LGMN, PLXDC1, MFAP5, IQGAP2, RSPO1, TJAP1, EBAG9, MSMB, SEZ6L2, DNPH1, APBB1IP, HSPA1A, ROR1, OPTC, BAX, BGN, DLL1, CNTN3, ARG1, ICAM3, NCK2, AMY2B, CCL7, HMBS, HLA-DRA, DLK1, IL1R1, MMP10, IL19, PDCD6, ADAMTS16, INHBC, NPDC1, FLI1, PSME1, IL22RA1, OSMR, NBL1, GUCA2A, ENPP7, FGR, CPB1, TFRC, LY75, PRKAR1A, CEP20, CRACR2A, POLR2F, FST, CD274, FCRLB, CASP10, CSTB, LTA4H, SOD2, FRZB, ITGB1, RELT, GFAP, PM20D1, CLTA, IFNG, OMD, PI3, KYAT1, ROBO2, TBC1D5, IL15RA, CDSN, FLT1, FUT8, ACP6, CDKN2D, IL18R1, OGFR, IGFBP2, TNFSF13B, NME3, BTN2A1, CDH2, NECTIN4, GALNT7, SRC, CA13, CTSH, GFRA3, ADH4, P4HB, CLMP, PDGFRB, RNASET2, LBP, PSPN, CCL3, TNFRSF14, SLAMF8, RHOC, MANF, CTSF, TRIAP1, CA6, TGFA, CLEC5A, ENTPD6, MEGF10, CRIM1, VPS37A, FABP9, SIT1, ITGB1BP2, DKK3, ILKAP, GP6, KITLG, NBN, AMIGO2, HYAL1, FCRL1, EPS8L2, PCSK9, BTN3A2, FABP4, TIMP3, ACP5, MSTN, RTN4R, CXCL11, PDGFA, EIF4B, SIGLEC9, SLITRK6, CD1C, PLXNB2, PNLIPRP2, SELPLG, CDNF, VNN2, PADI4, NCAM1, WFIKKN1, IFNGR2, CRIPTO, PLPBP, MATN2, SIGLEC1, RP2, JAM2, FETUB, TBCC, RBP5, FLT3LG, IL2RA, CCL26, IL1RAP, KLK4, SOST, KLRB1, CDON, FEN1, CD160, CDHR5, CTSV, CTSZ, PSG1, SUMF2, PTPRN2, COL9A1, GZMH, ICAM2, FAP, CLEC1B, NPM1, SPRY2, FGFR2, IL12B, MCFD2, IRAK4, KEL, PTN, EFEMP1, BTC, KIFBP, CGREF1, EPHB4, SCARF1, CA12, ERBIN, AMBN, AKT1S1, CST6, CKAP4, PEBP1, CCL8, CD177, STX4, FGF21, MILR1, TIE1, NAMPT, LPL, VCAN, ANGPTL1, TNFSF14, CORO1A, DKK1, FSTL3, GLB1, WFDC12, ENPP5, IL18, ENPP2, SERPINE1, CD27, RILP, GDF15, TACC3, NTRK2, BANK1, ITGB5, CD99L2, PARK7, PPME1, HS3ST3B1, HEXIM1, IL15, CLPP, CARHSP1, SCAMP3, CLC, SKAP2, TNC, PPY, FABP6, FIS1, SUGT1, EPHA2, EPHX2, NT5C3A, TFF1, AXL, SIRT2, HS6ST1, LAMA4, MPHOSPH8, ALPP, UXS1, KIRREL2, PPCDC, ENTPD2, RARRES2, COLEC12, DSG4, LY96, DKKL1, HLA-E, CRKL, CST7, TNR, CCL11, CST5, CCN2, CPE, MMP8, MYOC, B4GAT1, PRL, SIRPB1, HSPB6, VAT1, CCL22, PLA2G2A, MIF, PLA2G4A, CLIP2, TMSB10, ITM2A, CD99, DPP7, HCLS1, CNDP1, CTRC, CHI3L1, SF3B4, ABL1, ERP44, LAG3, AIF1, TNFRSF13B, AGR2, PROC, PPP1R2, RRM2, CD302, PDGFRA, SLAMF6, STX6, TRIM21, ADGRG2, SCG3, GALNT3, ADAMTS13, PIK3AP1, MMP1, ST6GAL1, TGFBR2, DNAJB1, TNFRSF6B, DOK2, NOTCH1, LAMP3, TNFRSF11A, THBS4, CRADD, CBLN4, CD200R1, CNTN5, TNFRSF12A, EDIL3, HPGDS, LAIR1, ANG, IL17D, DSG3, LTBR, STC1, PLAU, DAG1, DKK4, SERPINA12, CDH1, HDGF, PPIB, PRDX6, KRT19, TXNRD1, WFDC2, CCL24, IGFBPL1, ACY1, VPS53, EGFL7, TNFRSF19, IL7, PLAT, CCL14, SRP14, CDH6, L1CAM, CCL27, OGN, TGFBR3, METAP2, CXCL5, EFNA4, ST3GAL1, KLK1, KLB, CA3, RBKS, SCG2, IL1B, CCL17, TBCB, S100A11, IL12RB1, FOXO1, IGF2R, CHGB, ADA, CREG1, FAM3B, PDCD1, OSM, USP8, TNFSF10, SIAE, IDS, COL1A1, GP1BA, RAD23B, MAVS, CD48, NUB1, GPA33, KLK13, GKN1, SULT2A1, LRPAP1, LAT2, CRISP2, ERBB3, GALNT2, ANXA11, NADK, TCN2, NOMO1, SCGB3A2, FADD, IL10RA, GOLM2, CD69, FABP2, TCL1A, KLK14, APOH, CASP2, FCN2, CD14, SUSD2, MAEA, RSPO3, CD40LG, SPON2, CCS, CA14, SLC39A14, DCTPP1, SERPINB6, NPTXR, PTGDS, DPEP2, REG4, C4BPB, EIF4G1, PLXNA4, XPNPEP2, COMT, CPVL, TNFRSF21, VTA1, CCL19, PROK1, AIFM1, TRAF2, TIMP4, CLEC10A, LPO, FHIT, DDC, CEACAM8, VSTM1, NDRG1, C1QA, MOG, ACTA2, IL4R, DRAXIN, PPP1R9B, LBR, SLC16A1, GP2, GH1, ANGPT1, ANXA4, NUCB2, TFF2, FOLR3, RABGAP1L, EPHB6, DNAJA2, EGF, CTSB, ZBTB16, IKBKG, FXN, AHSP, PRDX3, ITGB7, CLSTN1, REG1B, DBI, NCS1, ATP6AP2, FGF19, CD300LG, CSF2RA, EDA2R, SPP1, PILRA, GPKOW, TMPRSS5, SKAP1, PRTN3, IPCEF1, ART3, NCAM2, SUSD1, NRP2, GRPEL1, ITGA11, DCN, HAO1, AMN, THPO, NFKBIE, CX3CL1, IDUA, ITGA6, RRM2B, TNFRSF8, AK1, CES2, ELOA, DPEP1, NCR1, REG1A, HGF, ICOSLG, OLR1, LAIR2, NUDC, CA2, NFASC, FYB1, SLAMF1, SDC4, MANSC1, CD40, LY6D, IGFBP4, PHOSPHO1, F7, VASN, MGMT, CCL28, SPINK6, GZMB, GUSB, STC2, IFNLR1, NOS1, MCAM, PDGFC, FABP5, CA5A, TNXB, SCLY, STAMBP, LAP3, CPA1, HAVCR1, PPP1R12A, FCRL2, STIP1, BAIAP2, PRKRA, CDCP1, CALB1, LILRB5, CD79B, SCARB2, SCRN1, EGFR, ANGPTL2, ENTPD5, SAMD9L, IGSF3, TNFRSF10B, GLOD4, CTSC, CD8A, CGA, GFER, IL18RAP, OSCAR, XCL1, NECTIN2, PQBP1, TRIM5, DDAH1, RTBDN, TNFRSF4, ASGR1, FASLG, CRIP2, LCN2, DAB2, CLEC6A, PILRB, CDH3, IL17C, VSIR, NSFL1C, ANXA3, CR2, OXT, TFPI2, IGFBP3, RET, RAB6A, NELL2, CD22, LHB, CPXM1, ANGPT2, MUC13, CD244, DECR1, LRP1, ADGRB3, NFATC1, MMP9, LTA, PGF, CD58, CA4, BCAM, IL6ST, IL17RA, HPCAL1, VMO1, GSTA3, TNFSF11, ARHGEF12, GPC5, CES1, SPON1, LPCAT2, PLA2G15, FAS, CAPG, APOM, GYS1, GSTA1, MARCO, CD33, CD276, DBNL, DIABLO, TPMT, GALNT10, IGSF8, CD300E, SIGLEC10, CA11, CDKN1A, CXCL1, BCR, MIA, ING1, BID, HBEGF, SMOC2, KLK8, GRAP2, ITGAM, CD55, MAX, CEACAM1, KLK11, TSHB, C2CD2L, SORD, CD200, TARBP2, MAP4K5, TYMP, HAVCR2, SPINK5, LRIG1, BST1, NPPC, SFTPA2, WNT9A, CANT1, DCTN2, LILRB1, CCL5, CHRDL1, FOLR1, SIRPA, CHIT1, EZR, CD209, ADM, GBP2, CD300LF, PDGFB, SERPINB8, PTPN6, ADGRE2, CCN5, PAEP, PAMR1, LGALS8, MB, FMNL1, IGFBP7, LAMP2, THOP1, PIK3IP1, CEP43, SNCG, ALDH1A1, DSC2, CRHBP, NOS3, CLEC11A, INPP1, GGT5, S100A12, SNAP23, DTX3, ISLR2, MDGA1, LY9, NXPH1, IL13RA1, SULT1A1
Column: mmc2.xlsx-Sheet1-Supplementary_table_1_Results_of_the_differential_abundance_analysis_between_males_and_females_from_the_SAVE_cohort; mmc2.xlsx-Sheet1-Unnamed_1; mmc2.xlsx-Supplementary_table_3-Supplementary_table_3_Results_of_the_differential_abundance_analysis_on_Covid-19_severity_from_the_SAVE_cohort; mmc2.xlsx-Supplementary_table_3-Unnamed_1; mmc2.xlsx-Supplementary_table_10-Supplementary_table_10_Differential_abundance_analysis_between_Cluster_1_vs_Cluster_3_SAVE; and 5 more
Caption: Multimedia component 2

Genes (1268): MILR1, HPCAL1, CDH6, FUS, PTS, WFIKKN2, PCSK9, ESAM, FST, RARRES2, GUSB, OGN, ANXA4, IPCEF1, CD27, AOC3, GZMH, L1CAM, APOH, C2, SRP14, CASP3, SOD2, S100A11, FSTL3, SLAMF7, PLPBP, GHRL, TIMP1, HMOX1, DDAH1, AMN, TIMP3, FGF5, PPP1R12A, SPON1, TRIM21, CALCA, JCHAIN, CCN1, AZU1, SCAMP3, RAB6A, PKLR, CXCL8, CRTAM, MAPK9, PGLYRP1, DKK4, COL4A1, ANG, METAP2, NCAM2, SIT1, DCXR, MAEA, KLK8, REG1A, RABGAP1L, WFDC2, HAVCR1, AGR2, ITGA6, ENPP5, TGFA, CIAPIN1, GLB1, PEBP1, AIFM1, CEACAM1, GDNF, DPP4, IL18R1, PADI4, CCL3, CA2, CLIP2, SERPINA12, PLIN1, CCL5, ILKAP, TJAP1, VMO1, CHIT1, FIS1, RHOC, OGFR, FUCA1, TACC3, B4GALT1, CTSS, CD6, MSTN, SNAP23, PSMD9, GRAP2, RAD23B, IL18RAP, TIMP4, PODXL, PLA2G15, CCL7, SCARF2, MZB1, ITGB6, CXCL17, AXL, AGXT, ENPP2, SLITRK6, BIN2, SNCG, ABHD14B, CA3, EGF, HS6ST1, CLEC5A, RSPO1, CD40, MANSC1, TNR, TCN2, VASN, CA6, BPIFB1, CD8A, FLT1, TFPI2, NPM1, ATP5IF1, NUDT5, GYS1, CTSD, BRK1, KLB, MPHOSPH8, DAB2, LAT2, CD46, ANGPTL3, ATOX1, C2CD2L, CKAP4, SPINK1, COL9A1, HBQ1, OPTC, S100P, TAFA5, HARS1, ANGPT1, KYAT1, GP1BA, F2R, MEGF10, RASSF2, CD5, MME, VAT1, AXIN1, CCL14, PDGFRA, GDF15, MERTK, TREM2, FCRL5, LPCAT2, IGF1R, CA13, PARK7, LY9, FCGR3B, SLC16A1, MNDA, GAS6, GALNT10, GDF2, ENO1, PCDH17, SERPINE1, FASLG, LIFR, SPINK5, TBCC, AGER, VSIR, CTSH, SPP1, CCL22, TNFRSF8, CHRDL1, AMBP, FADD, SDC4, CLSTN2, VWF, CDH2, QDPR, CARHSP1, PQBP1, CRACR2A, KRT19, PVR, KYNU, CDKN1A, FCGR2B, SPINT1, APBB1IP, NUB1, SMOC1, SAMD9L, IGFBP3, STAMBP, NPPC, PRKRA, AMY2B, LY96, SH2D1A, IGFBP7, DNER, KLK1, PCOLCE, THOP1, CRIPTO, EREG, FKBP4, ADGRG1, UMOD, VEGFD, NPTX1, SPINT2, GOLM2, DNAJA2, SFRP1, TACSTD2, NOTCH3, LGMN, DSG4, LPL, BGN, ITGB2, F9, CLC, GLO1, RRM2B, FOLR3, BAIAP2, CLEC4D, CPB1, MAD1L1, USP8, TNFRSF12A, MFGE8, APLP1, GFER, CD28, ATP6AP2, MVK, PM20D1, TNFRSF10C, ALCAM, ACE2, POLR2F, NBN, KAZALD1, WWP2, DTX3, ARG1, CLEC4A, C1QTNF1, HMOX2, AHSP, IL1R2, TGFBI, COX5B, TNFSF14, CD63, CD40LG, ELOA, CCN3, PVALB, CAPG, TIE1, COL1A1, TNFRSF11B, BMP4, KITLG, NCAM1, IFNLR1, LAP3, CXCL6, GALNT2, PDGFRB, GPC1, PSME2, CD207, SLAMF8, NELL1, ULBP2, CDNF, TGFBR3, HAGH, CD200R1, CLUL1, BACH1, FABP4, IRAG2, VTA1, MGMT, CD244, CASP2, LRRN1, PLA2G10, ENTPD6, KLRD1, CFC1, DFFA, FABP5, EPHB4, IL12B, GFRA2, CES3, CALCOCO1, SIRT2, CSF2RA, PTPRN2, NRCAM, SIGLEC10, SPRY2, EIF4B, SOST, IDUA, CD69, SEMA4C, ANGPTL2, GAL, INHBC, CLEC10A, IL13RA1, IL15, CDKN2D, GOPC, MYOC, HSPG2, DKK1, PPP3R1, CTRC, CD74, CRLF1, SNX9, CRHBP, NDUFS6, TNFRSF14, ARHGEF12, NCK2, CD276, CNTN3, AMIGO2, SERPINB9, CLSTN1, RRM2, IQGAP2, NELL2, HYAL1, CLEC1A, IL1R1, MATN3, CLEC1B, LEPR, IL16, LRIG1, FLRT2, PPCDC, CD300LF, TDRKH, RBKS, DPP7, AGRP, RGMB, TNFRSF13C, CANT1, ATG4A, PTPRM, CGA, EGFR, FLI1, FGF21, SUGT1, LYPD3, TFF1, INPPL1, SCRN1, CD302, PCDH1, MATN2, HSPA1A, ERBB2, EDA2R, PSPN, BAG6, PRDX3, CHMP1A, S100A4, CCN5, NRP2, CXCL10, DLK1, CSF3, SLAMF1, PROC, CA11, HGS, GBP2, B4GAT1, CD300C, CES1, RIGI, DDC, DNPH1, REN, CDH1, IL5RA, CA9, TNFRSF9, SCARA5, CD93, FEN1, SHMT1, GFRA1, PXN, CSF1, CXCL3, CHGB, ADA2, ENO2, EPO, IL15RA, CPXM1, TNFRSF6B, KLK13, CNTN1, GSTA1, NT5E, ENTPD2, CCL2, HSPB1, CD99, ST6GAL1, NCF2, UXS1, FAM3C, MB, COMT, IGFBP6, LAIR1, PRDX5, IL22RA1, CHRDL2, CNDP1, PLXNB2, ARSA, CEACAM21, KDR, CES2, TNFRSF1B, CD58, LPO, FCGR2A, SCARB2, SELP, SEZ6L2, RET, CLEC6A, COLEC12, EPHB6, PLA2G4A, PFKFB2, PILRB, DECR1, LILRB4, NTRK2, PIK3AP1, LXN, NCAN, IGFBPL1, TMPRSS5, GPC5, SPOCK1, PDCD6, CD274, FOXO1, CD48, NUCB2, HSPB6, CXCL13, TBL1X, MCFD2, NID1, CD177, UBAC1, CD300LG, CCL28, CGREF1, MMP12, SELPLG, CPVL, METAP1D, MCAM, VPS37A, LAMP3, CCL11, AKR1B1, MSMB, AMFR, TFF3, STX6, PRDX6, REG4, LTBP3, PHOSPHO1, PDGFB, CST7, HAO1, CD300E, SORT1, GCNT1, PDCD1LG2, CEBPB, PLAT, PLAUR, LAMA4, CPPED1, MPI, FURIN, GNLY, CHL1, RP2, MMP9, SIGLEC5, LY75, ENTPD5, AMBN, ADAMTS13, HEXIM1, IL36R, F3, FOLR1, PRDX1, EFNA4, MSRA, IRAK4, LEP, CDH3, ICAM1, APOM, LGALS9, TBC1D23, NECTIN4, CA14, CD160, FAM3B, CCL23, SUSD1, ANGPT2, PLXDC1, NPTXR, MET, CXCL16, SCGB1A1, SIRPA, PLXNA4, SKAP2, FUT8, TNFRSF1A, IL6ST, LTA, DCTN2, CD70, LBR, BST1, CD22, PTH1R, PTPRF, CLEC7A, CEP20, CD109, CA1, IL18, GSTA3, LHPP, ADM, CNTN4, MEGF9, CBLN4, NPDC1, RELT, MARCO, COL18A1, CHI3L1, CD99L2, CXCL9, AFP, LAYN, MLN, FCRL1, ACY1, KLK10, NID2, ENAH, ING1, FCRL3, PRSS2, HS3ST3B1, SERPINA11, FCRL2, RBP5, TARBP2, CPM, SMAD5, HGF, CASP10, HSD11B1, RBP2, PGF, DARS1, ROBO1, XPNPEP2, SEMA7A, IGFBP4, SDC1, SRC, GALNT3, ITGB1, HTRA2, SF3B4, SEZ6L, CST6, SERPINB1, DOK2, MANF, DCTN1, OBP2B, LDLR, SEMA4D, PAG1, TRIAP1, IFNG, EDIL3, NCR1, BAX, CCL18, TNFRSF19, SCGB3A2, CNTNAP2, AKT1S1, HPGDS, NOS1, TLR3, CA4, CXCL5, DPP10, BLMH, USO1, MMP10, NTRK3, IRAK1, TPSAB1, LAMP2, PDCD5, VEGFC, COMP, CCL26, AMY2A, TNFRSF4, EIF4EBP1, GFAP, PTPN6, APRT, IGSF3, PDCD1, IL32, NFASC, CCL4, COL6A3, PLA2G7, SMPDL3A, DPEP2, PRSS8, IL4R, TXNDC15, CREG1, TNFRSF21, CNTN5, C1QA, NSFL1C, TSHB, DCN, CXADR, SLITRK2, KLK11, FXN, PECAM1, IKBKG, STC1, EDAR, PDLIM7, CC2D1A, IL12RB1, ANKRD54, NTF3, ERBIN, DSC2, CD163, C4BPB, IL1RAP, SORD, PLXNB3, ADAMTS8, PTGDS, APP, DAG1, RNASE3, CRIM1, CLEC14A, DPT, CDSN, SEMA3F, ZBTB16, GMPR, NMNAT1, MUC13, BCAN, NOS3, NFATC1, NOMO1, KIT, FKBP5, IL33R, IL10RB, PRTN3, NT5C3A, BOC, LGALS8, BLVRB, TYMP, ARHGAP1, IL1RN, ANPEP, CTSZ, GPKOW, PLA2G2A, C19orf12, TGFB1, LTBP2, PARP1, CELA3A, CEACAM8, IL2RA, NCS1, PDGFA, DLL1, KLK4, CLMP, LAIR2, LILRA5, VPS53, RNF41, IFNGR1, NEFL, MFAP5, LY6D, VCAN, MPIG6B, MGLL, DSG2, FOLR2, STIP1, DBNL, EPHA2, EIF4G1, CLEC11A, IL17RB, NUDC, IDS, CCL8, ANGPTL7, MAVS, CASP1, MMP3, VAMP5, BTC, HMBS, VSIG4, EPHX2, CDON, CD59, ADAMTS15, PTPN1, ARSB, OSM, TBCB, SETMAR, FABP6, CORO1A, DSG3, CA5A, PTN, GKN1, SORCS2, TNFSF13, CXCL12, ARHGAP25, OLR1, GRN, ANXA3, FABP2, TNFRSF10A, PILRA, ICAM4, NME3, BAG3, CCL17, STC2, BID, REG3A, MIA, CCL21, GALNT7, VSTM1, BCL2L11, ACP5, CD1C, HCLS1, GZMB, TNFSF10, PRSS27, PON3, MIF, BSG, PRTG, MASP1, FGF23, KIR2DL3, LILRB2, FAS, FLT3LG, CTSC, LTBR, LAT, BCR, IMPA1, CLEC4G, REG1B, ITGB7, EBAG9, LEFTY2, TFPI, ICAM5, SCARF1, KIFBP, ADH4, TCL1A, CCL25, ASGR1, ACAA1, BCAM, FGF19, MSR1, IL6R, FYB1, KLK6, ADAM23, WNT9A, DNAJB1, ITGB1BP2, EGFL7, CTSO, IL17RA, CTRB1, FBP1, MITD1, FGR, CPA1, SIGLEC7, TIMD4, TNXB, PSIP1, CRH, GGH, WFIKKN1, SCLY, CTSB, F7, FCRLB, ESM1, FCRL6, CPA2, CCL16, CLEC4C, RUVBL1, CTSV, CST5, RWDD1, PTX3, BST2, CNPY4, PSME1, AHCY, CCDC80, NFKBIE, CTSL, AGRN, TPMT, TEK, ADA, RILP, SULT2A1, TFRC, CDHR1, CRADD, WARS1, ALDH1A1, SPINK6, CNTN2, ASAH2, SCG2, ITGA11, THBS2, EFNA1, CD55, GZMA, PROK1, KRT18, DPP6, PLTP, ZBTB17, TRIM5, VWC2, ISLR2, ST3GAL1, GPA33, SELE, MDK, SOD1, PRL, MEP1B, IFNGR2, PPP1R9B, LGALS1, APEX1, THBD, MAP2K6, CRKL, DCTPP1, ITIH3, LRPAP1, ITGAM, CSTB, CX3CL1, SUSD2, TXLNA, RTN4R, ACP6, CD33, HNMT, MOG, CDHR2, ACAN, CD34, PAM, CCN4, VCAM1, SLC39A14, TRAF2, DDR1, EPCAM, TMPRSS15, IL7R, STAT5B, ICA1, GLRX, GPNMB, THY1, EPHA1, LCN2, PLA2G1B, TNFRSF13B, ALDH3A1, CLPS, DIABLO, QPCT, PRKAR1A, ANGPTL4, OSCAR, SPARC, MMP1, IGFBP1, RNASET2, SFTPA2, OMG, GH1, AREG, HYOU1, ABL1, TBC1D5, GP2, ECE1, IL18BP, PIGR, PDGFC, RTBDN, PADI2, TXNDC5, ADAMTS16, NRP1, RSPO3, TPP1, ITGB5, CCL27, TREML2, SNAP29, ITGAV, EPS8L2, CD209, IGF2R, CALB2, MDGA1, TNC, XCL1, CD79B, LYN, SIAE, DBI, NBL1, CLPP, MMP8, TYRO3, LBP, ATXN10, CEP43, SLAMF6, DCBLD2, GFRA3, TNF, ADAM8, SPARCL1, CDH5, CRISP2, SFTPD, AK1, CD84, DRAXIN, SIGLEC1, CDH17, PSMG3, BTN2A1, ENPP7, HAVCR2, ICAM3, SERPINB6, CD2AP, ITGA5, DKK3, FABP1, KRT5, FHIT, LGALS3, YES1, IL17D, TNFSF13B, GP6, GGT5, WFDC12, S100A12, NAMPT, KLK14, CDHR5, CCL13, PSG1, CRNN, PI3, CCN2, TNFRSF10B, LACTB2, TINAGL1, CCL24, MAP4K5, NDRG1, EZR, AIF1, LRP11, DKKL1, IL6, TMSB10, IL7, ACVRL1, ANGPTL1, LILRB5, PODXL2, ADGRB3, FLT3, FETUB, FRZB, SEPTIN9, PPY, KIRREL2, ISM1, IGFBP2, CRIP2, SMPD1, IL17C, FCER2, BANK1, NADK, SIGLEC9, ART3, VEGFA, ICAM2, PLIN3, SERPINA9, CDCP1, ROR1, SCG3, MESD, PAEP, PRELP, ADGRE2, CTSF, LGALS4, NPY, INPP1, CLTA, CDC37, EFEMP1, CBLIF, FGFBP1, IGSF8, XG, LHB, SPINK4, IL19, SSC4D, GGT1, FGFR2, ADAM22, PNLIPRP2, CD83, CNST, SIRPB1, LSP1, SPON2, CA12, RETN, CD14, HBEGF, SERPINB8, FLT4, DAPP1, NAAA, CCL19, IL10RA, SUMF2, ICOSLG, SSC5D, LRP1, CCL15, PPIB, STX4, ROBO2, MAX, CCS, SCGN, OMD, THPO, VWA1, TGFBR2, CR2, PPME1, CRTAC1, IL1B, ANXA10, KLRB1, CPE, ADGRG2, FCAR, PLAU, MPO, SIGLEC6, VNN2, BTN3A2, GRPEL1, CDH15, CST3, STX8, HDGF, ANXA11, PTPRS, GUCA2A, LRRC25, ERP44, CD38, CD164, BMP6, LILRA2, STK11, GLOD4, KIR3DL1, NOTCH1, PIK3IP1, IL34, FMNL1, P4HB, ENG, FABP9, ITM2A, JAM2, ADAM15, EGLN1, LILRB1, DPEP1, F11R, TNFSF11, RGMA, CALB1, TGM2, FCN2, CXCL11, GPR37, LAG3, CXCL1, LTA4H, TBC1D17, WIF1, OXT, FAP, TNFSF12, THBS4, CASP8, PRCP, TNFRSF11A, MEPE, CD200, PAMR1, SMOC2, DNMBP, PRKAB1, TXNRD1, OSMR, DPY30, ERBB4, SULT1A1, PPP1R2, KEL, MSLN, AARSD1, GSTP1, TFF2, ACTA2, CCL20, ERBB3, PEAR1, CD4, NECTIN2, GNE, SKAP1, ALPP, NXPH1, CRELD2
Column: mmc2.xlsx-Supplementary_Table_2-Supplementary_table_2_Correlation_of_protein_concentrations_with_age
Caption: Multimedia component 2

Genes (1454): CLEC5A, PVR, SFRP1, ACAA1, BST1, FCRL5, ITM2A, MLN, NELL2, SCGN, SERPINB8, RILP, FASLG, SDC1, TIMP1, COMP, CDH5, CPM, SOD1, BAG6, OLR1, SLAMF7, L1CAM, RANGAP1, PAMR1, BAMBI, LIF, AMBP, RRM2B, FGR, STX8, CD27, CST7, DSG2, CHMP1A, IL5, IMPA1, PHOSPHO1, CTSF, ABHD14B, AMIGO2, NID2, NOTCH1, CAMKK1, ALDH3A1, LY9, LGALS9, DKKL1, DECR1, ANGPTL1, TRIAP1, IKBKG, ITGB5, IL17F, IL12RB1, VPS53, CNST, CCL20, CD22, SSC4D, ILKAP, IQGAP2, THY1, GDF2, EPHB4, CA13, TBL1X, CNTN2, JAM2, GRAP2, LPO, IL16, HSD11B1, PSMG3, TGFBI, MUC13, AHSP, CD84, CD63, ENO1, MESD, MEGF9, PODXL2, SCGB3A2, TANK, NMNAT1, PLA2G7, LAIR1, SCG2, DCXR, CD300C, PPM1A, PAG1, STK4, ADAM8, HK2, PRDX3, DIABLO, ROBO2, ACVRL1, REN, SKAP2, PCSK9, DSC2, ADAMTS16, GUCA2A, CD46, NPPB, IDUA, TRIM5, IGF1R, CRHBP, PAPPA, LAMA4, WIF1, CRX, PRCP, TRIM21, ENO2, IL10, KEL, CD302, IGFBP4, TGFBR3, ACP5, CLSTN2, LGALS4, PTGDS, LY75, PECAM1, NCS1, NINJ1, ULBP2, COL1A1, TARBP2, CPE, TSHB, ENPP7, ADA2, CCL18, ERBB4, MGLL, LTO1, LTA4H, SCGB1A1, MET, IL18RAP, LGALS8, GP6, EPHA2, CCS, PPCDC, MB, IL1B, RRM2, WNT9A, FUCA1, LPCAT2, TNC, NXPH1, RELT, ANGPT2, TFRC, FYB1, PBLD, KLK1, NRTN, MDK, PEBP1, RWDD1, FOXO3, ODAM, MARCO, KLK14, TPPP3, NTF3, HARS1, OSMR, LTBP2, CRIP2, LRP11, ARHGEF12, CXADR, FCGR2B, LAIR2, BLMH, FCAR, PROC, BCAN, RP2, SUGT1, FABP5, CTRC, IL22RA1, DPY30, CHI3L1, CRKL, ADGRG1, IL17A, CLEC7A, CALCOCO1, PSME2, CNPY4, ICAM2, SPON2, LYAR, SOD2, IL13RA1, ANXA4, KLK4, HBEGF, SMOC2, FGF21, RABEPK, DKK3, IL1RAP, SCARA5, IVD, KRT19, UMOD, HAO1, RARRES1, CHAC2, LEFTY2, CD74, DSG4, ADM, EPHA10, FGF2, NOTCH3, MAP2K6, HEBP1, HMOX1, NPTXR, BIRC2, IL10RA, FCGR3B, CD274, NPTX1, PTX3, PILRA, PAK4, HSPB1, KIFBP, TPP1, PRKCQ, DPP7, GCG, CDNF, CEP20, ALCAM, CD109, MIA, METAP2, SCARF2, GGH, AGRN, AKT1S1, ADCYAP1R1, LCN2, QPCT, ADA, PDP1, DGKZ, AGR3, NPY, USO1, CDKN1A, DRAXIN, NOMO1, ANGPT1, CEBPB, SIT1, F11R, FMNL1, AIFM1, LRRN1, CCL22, CLEC10A, TYMP, SPRY2, MANF, CCL26, SULT2A1, IFNG, LILRB2, OSCAR, SORT1, TNFRSF12A, CNTN3, AOC1, COX5B, CLEC11A, CCL4, MMP12, ING1, WFIKKN1, FABP6, CSF2RA, CEACAM8, GKN1, GFER, AMFR, SLC27A4, VWC2, AMY2A, PRDX6, GPA33, EPS8L2, CLUL1, CA2, IL19, CD300E, USP8, KCNIP4, TGM2, CES3, CA14, NME3, RIGI, BST2, SESTD1, SERPINA12, DNAJB8, MZT1, SELP, IGSF3, MTPN, TNFRSF1A, CSTB, ACTN4, EGFL7, CCL17, GFRA2, LSM1, CD6, SIRT5, SERPINA11, PNLIPRP2, CCL19, LYPD3, CHGB, SMAD5, NBN, CLIP2, MASP1, CXCL14, MEGF10, CEP43, DFFA, SUSD1, CHL1, AOC3, PTPRS, POLR2F, CD99, CDKN2D, CA12, GYS1, TNFRSF6B, KYNU, TBCB, SIGLEC1, SERPINA9, GALNT3, RASSF2, CXCL6, THBS4, TXNDC5, SLIT2, NTF4, CLEC6A, CORO1A, BAG3, MATN2, ERBB3, CD34, CLEC4G, SCAMP3, EIF4G1, AGRP, IL18R1, DDC, ADAMTS13, BTC, ITGAM, REG3A, CCL25, DCTPP1, ELOA, LRRC25, RBKS, ARHGAP1, AGER, SPARC, SMARCA2, NCAM2, LRP1, TIGAR, WASF3, BMP6, CEACAM21, STK24, SLITRK2, DSG3, FXYD5, SFTPA1, MPIG6B, HSPA1A, MFGE8, ENTPD6, CFC1, RCOR1, DCN, VTA1, MZB1, MSLN, IPCEF1, TGFA, ARID4B, DKK4, PLIN3, B4GALT1, RTN4R, SIRPA, MPHOSPH8, VPS37A, OXT, PFDN2, EDAR, TPMT, IL2RA, MNDA, GFOD2, IL2, ENTPD2, MMP3, C2CD2L, CREG1, BSG, KLK11, TXNDC15, CD93, PPP1R12A, OGFR, DNAJB1, STC1, CGREF1, SIGLEC7, SRPK2, SORD, HAVCR1, SLAMF1, LRPAP1, NPTN, KLK6, TNFRSF10C, ART3, STAMBP, CNTNAP2, CDH6, GNE, ITIH3, TFPI, EIF4B, FLT3, ADH4, FCRL1, GALNT7, RAB6A, F2R, CRTAC1, CDC37, PRSS8, SNCG, FOLR2, C19orf12, CXCL10, SEMA4D, NELL1, CD48, EPHB6, LGALS1, FCN2, NDUFS6, SSB, CASP10, CHRDL2, LIFR, SOST, NT5E, TDRKH, PON2, SPINK6, S100P, CDC27, PDCD1LG2, CHEK2, RARRES2, NTRK3, CLPS, IL7, RBP2, BTN2A1, CA9, SMPD1, CD55, NPDC1, MERTK, THBD, FOLR1, LAMP2, CRH, MMP1, IL13, NCAM1, PILRB, PDGFB, AMBN, HGF, CCL21, GAS6, PRTFDC1, IL36R, HEXIM1, TNFSF14, TNFRSF1B, IL15RA, RHOC, CDHR2, CDH15, IL17RB, PARP1, ASGR1, STIP1, AFP, CA5A, TNF, KLRB1, EGLN1, SETMAR, TNFRSF13B, RAD23B, AMY2B, DNAJA2, MMP7, ST3GAL1, CX3CL1, TFF3, IGFBP7, TNFRSF11B, PLAUR, WFIKKN2, LILRB4, IGFBPL1, MAPK9, ERBIN, CLEC4C, GFRA3, ADGRE2, ICAM5, RABGAP1L, GGA1, SCG3, CALCA, OBP2B, TFF2, LAP3, LEPR, RNF41, PPY, SCLY, STX6, BGN, CD200, HSP90B1, CASP3, TMSB10, SPOCK1, HCLS1, NUDT5, CCL14, MCAM, CD160, PCDH17, DDAH1, PLXNB2, TNFRSF8, PDGFA, CNPY2, NCAN, BAIAP2, PIK3AP1, AMN, NDRG1, GALNT10, LHPP, TACSTD2, MANSC1, CTF1, VAMP5, NBL1, CXCL11, GHRL, FOSB, ANGPTL4, CRTAM, PRTN3, FMR1, BACH1, LHB, PIK3IP1, RAB37, ATF2, IL1R1, PDCD6, MYO9B, GHRHR, TNXB, CPXM1, FGFR2, OSM, DARS1, CRHR1, MAP4K5, MFAP5, TIMP3, CCN1, ITGB2, BMP4, DCTN1, LILRB1, PTPRM, DBNL, KITLG, TNFRSF11A, HS3ST3B1, CHIT1, DNPH1, PADI2, CD209, CDH2, IL33R, LYPD8, MMP10, SAMD9L, EREG, SULT1A1, IL3RA, MCFD2, F9, FUT8, MDGA1, VSTM1, TCN2, HPGDS, CPPED1, LAYN, CEP85, BTN3A2, DRG2, WFDC2, ACE2, CXCL9, SIRT2, VASN, ADAMTS15, ADAM15, MMP13, AGXT, GBP4, DPP10, IL6R, LY6D, LILRA5, SMAD1, MSMB, VEGFD, PPP1R9B, LY96, FES, CCL16, IL24, DPEP1, LXN, S100A16, ICAM1, CDSN, CRLF1, VASH1, DTX3, IKZF2, SPP1, HBQ1, BOC, CLTA, KRT18, CST6, LILRA2, CA11, KIT, FKBP7, COLEC12, FCRL3, CRNN, EIF5A, SH2D1A, EFEMP1, MSTN, GPC5, STX4, B4GAT1, DAPP1, IDI2, CD1C, ITGA5, CLEC14A, CTSH, APRT, RGS8, ATP5PO, CLEC1A, S100A12, NOS3, PRKAB1, NFATC3, RGMA, MAD1L1, CD5, TEK, SCP2, RTBDN, CES1, KRT14, CD164, PRELP, PREB, LBP, TFPI2, ITGB7, CCL28, CXCL1, SCARB2, CETN2, HNRNPK, SCARB1, RNASE3, TNFRSF13C, EPHX2, PTEN, C1QA, PVALB, IL20, SPINK5, GCNT1, GZMH, OPTC, SEZ6L2, PI3, VCAM1, DKK1, ATP6V1F, TREM2, IL10RB, BRK1, EFNA1, MAGED1, PPIB, PSMA1, PLA2G1B, AKR1C4, GPC1, EIF4EBP1, SLC39A5, XPNPEP2, ROR1, ATP6V1D, HAGH, CALB2, LSP1, EGF, PLXDC1, PRKRA, P4HB, COL18A1, IFNLR1, GRK5, S100A11, IL18, TNFRSF10A, PPME1, SFTPA2, HLA-DRA, REG1B, KIR3DL1, BLVRB, CCL2, ISLR2, NTRK2, DNMBP, ASAH2, PRDX1, ITGB1BP2, MOG, STXBP3, ZBTB17, SIAE, ACOX1, SERPINB1, CCT5, CLEC4D, ABL1, IL4, FLT3LG, PSMD9, APEX1, IRAK4, FABP4, CCDC80, CCN2, IL1RN, CD300LG, OMD, CLEC4A, ADAMTS8, SCARF1, LILRB5, SEZ6L, TNFSF13B, AZU1, DLK1, IL32, THPO, PFKFB2, IGSF8, RSPO3, KDR, LAG3, ESM1, CD163, CELA3A, PKLR, GAL, KRT5, NFKBIE, CC2D1A, LEP, CHRDL1, HNMT, BID, DOK2, VSIG4, RSPO1, CD40, CIAPIN1, MIF, XG, FCRL2, CTSB, CTSL, INPPL1, CRIPTO, TGFB1, MVK, PDCD5, PTK7, LTBP3, MGMT, ENTPD5, RETN, PNPT1, RGMB, CD2AP, LRIG1, IGFBP1, CXCL17, APOH, TNFRSF9, IL15, PODXL, LACTB2, AXIN1, SUMF2, RAB6B, EPCAM, SERPINB5, BCL2L11, GRPEL1, TNFRSF4, ADGRB3, MAVS, TREML2, PPP3R1, TNFRSF10B, FHIT, NUCB2, PQBP1, CTSZ, CCL15, METAP1, KAZALD1, CXCL8, SPARCL1, APLP1, IGFBP3, VIM, ENG, PCOLCE, COL6A3, PLA2G15, ENPP5, FGF23, IGFBP2, GPNMB, PSME1, FAM3C, TNR, CCL11, GSTA3, NRP2, PTPRN2, PDGFRA, TNFRSF21, NID1, NUDC, BCR, ACY1, CCL3, SPINT2, SIGLEC9, FEN1, SERPINE1, TIMP4, CD177, ITGB1, PSPN, SPINK1, OMG, CEP164, TCL1A, LYN, ATP5IF1, AXL, CD4, FKBP5, TNNI3, ACAN, DAG1, SNAP29, TIE1, CD99L2, IFNGR1, TP53, FCGR2A, GPR37, LAMP3, SFTPD, CERT1, ADGRG2, FAS, CD58, SH2B3, NRP1, CNDP1, HSPG2, MEPE, FCRL6, ZBTB16, ARG1, PLXNB3, MMP9, IL34, GP2, XCL1, WFDC12, CAPG, SEMA4C, NUDT2, MAP3K5, AK1, DDR1, CARHSP1, FKBP1B, ANXA3, PSG1, FUS, SIGLEC6, HSPB6, SLAMF8, DPT, LAT, CR2, HYAL1, NEFL, FRZB, NCF2, FXN, CXCL13, GP1BA, PLIN1, EPO, AIF1, GZMB, CTSO, CCN4, PAEP, CGA, VSIR, IL11, DAB2, NT5C3A, PADI4, SLC39A14, ALDH1A1, CA4, CA6, TNFRSF19, CPB1, YTHDF3, F7, GOPC, JCHAIN, FABP1, C2, HMBS, ECE1, CPA1, KLK13, IFNL1, PSIP1, CDON, WASF1, NSFL1C, IL6, DLL1, ACTA2, SELPLG, RNASET2, CNTN5, HMOX2, IL2RB, WAS, TXNRD1, ICA1, IDS, PAM, ARSA, LBR, GALNT2, ISM1, BCAM, RUVBL1, CLMP, CCN3, CTSC, MRPL46, MSR1, GDF15, PLTP, WWP2, CD33, ERBB2, GH2, VWA1, SNAP23, TNFSF10, NAMPT, ITGA6, NCK2, TNFSF12, CXCL3, LYPD1, RET, GLOD4, TCL1B, HS6ST1, NCR1, CRELD2, BIN2, SSC5D, GDNF, MYOC, SKAP1, MAX, DNER, GSAP, INHBC, TSPAN1, CD207, FLT1, ATG4A, PLPBP, SIRPB1, ICOSLG, SMOC1, GH1, DCBLD2, CES2, METAP1D, FLI1, NUB1, FLT4, LDLR, CANT1, VEGFC, TXLNA, GLRX, ESAM, CST5, NADK, TJAP1, CRISP2, LGALS3, EDA2R, MUC16, ANGPTL2, SF3B4, APOM, GMPR, MPI, REG4, CDCP1, FLRT2, CRADD, CCL8, TSLP, IL1R2, TIMD4, HPCAL1, KIRREL2, CNTN1, ROBO1, IL7R, SRP14, RBP5, IL17C, STC2, CLSPN, PDCD1, GGT1, PRSS27, IGFBP6, MITD1, CD40LG, COMT, PROK1, YES1, FGFBP1, AHCY, GLB1, CPA2, ATOX1, CDH3, HAVCR2, GFAP, TAFA5, TFF1, AKT3, VNN2, PPP1R2, F3, CSF3, ANGPTL7, SELE, SLC16A1, CD79B, NECTIN4, CD244, GGT5, HYOU1, PRTG, IRAG2, PGLYRP1, PTH1R, TNFRSF14, CRIM1, FETUB, IL6ST, DPP6, FABP9, TRAF2, PMVK, CD70, TMPRSS5, TNFSF11, ENPP2, SPON1, FURIN, DUOX2, NAAA, MAEA, TGFBR2, FCRLB, IL17D, PDLIM7, CCL5, RASA1, PDGFRB, TBCC, PLA2G4A, LGMN, MAPT, CLSTN1, SEMA3F, CTRB1, UBAC1, CLC, VMO1, MATN3, S100A4, GOLM2, ALPP, DCTN6, BPIFB1, FBP1, CNTN4, FCER2, IL20RA, APP, SPINT1, CTSS, PIGR, PTPN1, CASP2, TBC1D5, AARSD1, IRAK1, STAT5B, THBS2, SIGLEC10, DCTN2, SDC4, AKR1B1, MILR1, HLA-E, APBB1IP, SORCS2, GPKOW, SHMT1, CLEC1B, CXCL12, HTRA2, UXS1, CDH17, KYAT1, NFATC1, COL4A1, ARSB, TACC3, ANPEP, CDH1, MPO, CCN5, MMP8, C4BPB, HDGF, CBLN4, CCL23, C1QTNF1, LTA, CD276, ANXA11, PDGFC, LPL, MSRA, INPP1, XRCC4, IL17RA, KLRD1, DPEP2, SLITRK6, FGF19, KLK8, TNFSF13, GLT8D2, ANXA10, FAM3B, ANXA5, PLXNA4, PEAR1, BANK1, GSTA1, CTSD, KLK12, TNFAIP8, ARNT, SERPINB6, CTSV, BAX, PLA2G2A, TST, ADGRE5, PM20D1, OGN, ACP6, AGR2, CD38, LAT2, THOP1, CASP1, KIR2DL3, SRC, ANGPTL3, ARHGAP25, SPINK4, SCRN1, CALB1, PARK7, FOXO1, CDHR1, VTCN1, QDPR, TBC1D17, VWF, NPPC, SUSD2, DUSP3, CRACR2A, PLA2G10, IL4R, EGFR, SEMA7A, IL1A, CCL13, ADAM23, CD300LF, SEPTIN9, SIGLEC5, MFAP3, CD14, MME, PTPN6, TPSAB1, TINAGL1, HGS, FKBP4, STK11, TBC1D23, PRL, TYRO3, TIA1, FOLR3, FST, CD83, TLR3, ANG, CSF1, CD59, CEACAM1, IL33, CCL27, PTPRF, MED18, PLAT, ITGB1BP1, NPM1, VEGFA, FAP, PRKAR1A, GRN, CD69, NGF, PCDH1, ARTN, GLO1, ATP6AP2, IL5RA, SNX9, CXCL5, IL12B, VAT1, MEP1B, EZR, CPVL, PLAU, SMPDL3A, TP53INP1, NRCAM, PXN, SLAMF6, DPP4, FGF5, COL9A1, CD200R1, IGF2R, FABP2, CLPP, KLB, CEACAM3, GBP2, EDIL3, CST3, DBI, CBLIF, GNLY, WARS1, EPHA1, FSTL3, EBAG9, CDHR5, ST6GAL1, ICAM4, NFASC, CCL7, ITGAV, AREG, GSTP1, ATXN10, JUN, NOS1, PON3, CA3, ADAM22, LTBR, VSTM2L, VCAN, IL18BP, ITGB6, FIS1, PRDX5, CA1, GFRA1, ICAM3, CKAP4, IFNGR2, COPE, CD28, ENAH, CXCL16, TPT1, FADD, PTS, PGF, TMPRSS15, REG1A, PTN, EFNA4, NCLN, ANKRD54, SERPINB9, STX16, GZMA, CASP8, PRSS2, GUSB, ITGA11, CD8A, CEACAM5, NECTIN2, ERP44, KLK10, CCL24, SIGLEC15, PSRC1
Column: mmc2.xlsx-Supplementary_table_9-Supplementary_table_9_Differential_abundance_analysis_from_the_MGH_cohort; mmc2.xlsx-Supplementary_table_9-Unnamed_1
Caption: Multimedia component 2

Paper: PMC10290733
